Paper: PMC4300291
Gene lists read by software from the paper's tables and supplementary files (Rummagene). Names were converted to human gene symbols, whatever the organism studied; row order is not kept.

Column: v1.xml-Table_1-Gene_Symbol
Genes (68): CALR, STK3, CTSD, RAB5A, CD1D, BCL2L1, SIN3A, NFKB2, MYB, MAP3K11, EGR1, SPEN, WDR1, SGK1, MCM2, CASP2, SERPINA3, CD3E, PTPN11, PDX1, CCND2, RPS6KA2, MCM7, PLAU, PARP1, CD247, SRF, HIC1, GRB7, RPS6KA1, IL24, TYR, CHRNA7, CD151, EPS15L1, FGFR3, RAC2, BMPR1A, CDKN2C, KRAS, GBP1, HOPX, ITGB3, AKT2, PRKAB1, CTTN, BCR, TNIP2, EPHB1, DIO1, HSP90B1, E2F1, DUSP2, DOK2, RGS16, CDKN1B, KDM1A, EPB41L2, GAB1, ATP1A2, HSF4, RAC1, CASP1, SOS1, INSRR, RAF1, CRK, FOS
